Source: Rummagene, which extracts columns of genes from supplementary tables. Genes are given as human symbols even where the study used another organism, and not in the table's order.

Genes (19): ARHGAP36, CCL21, CHRDL1, DPT, GABRB2, IPCEF1, IVL, KLK11, LYVE1, MMRN1, PLA2R1, PRSS2, RYR2, SLC22A31, SYT12, TFCP2L1, TFF3, TMPRSS6, ZCCHC12
Column: Table_2.docx-0-Genes
Caption: and 1524 differentially expressed protein-coding genes (500 downregulated and 1024 upregulated) (Figures 1E, H). **Supplementary Table 2**  Click here for additional data file

Genes (7): ADAM12, ALPL, E2F1, FGF1, PRDM1, RET, TGFBR3
Column: fonc-11-658165.nxml--Gene
Caption: 3C. However, only nine potential prognosis-related biomarkers were key members of the ceRNA network (**Table 1**)  Cox proportional hazards regression model including the key members of the ceRNA network for overall survival in patients with thyroid carcinomaPRDM1TGFBR3E2F1FGF1ADAM12ALPLRETAL928654.2AC128688.2

Paper: PMC8204697
